Paper: PMC3607724
Gene lists read by software from the paper's tables and supplementary files (Rummagene). Names were converted to human gene symbols, whatever the organism studied; row order is not kept.

Column: 18_2012_1216_MOESM1_ESM.pdf-0-Gene_symbol; 18_2012_1216_MOESM1_ESM.pdf-1-Gene_symbol; 18_2012_1216_MOESM1_ESM.pdf-4-Gene_symbol; 18_2012_1216_MOESM1_ESM.pdf-5-Gene_symbol
Caption: Supplementary material 1 (PDF 151 kb)
Genes (13): IFNA4 IFNA13 IFNA16 IFNA10 IFNA5 IFNA7 IFNA2 IFNA17 IFNA21 IFNA8 IFNA6 IFNA14 IFNA1

Column: 18_2012_1216_MOESM1_ESM.pdf-2-Gene_symbol
Caption: Supplementary material 1 (PDF 151 kb)
Genes (8): IFNA5 IFNA4 IFNA8 IFNA10 IFNA13 IFNA16 IFNA1 IFNA21
